Gene lists read by software from the paper's tables and supplementary files (Rummagene). Names were converted to human gene symbols, whatever the organism studied; row order is not kept.

Genes (205): MYO5C, GPR19, AFF1, IL18RAP, PXK, ARID5B, MTF1, TMC2, KSR1, TYK2, GRB2, JAZF1, TMEM116, TMEM86B, TET3, IPCEF1, SPIN3, GABRR2, LYST, MECP2, SRCAP, PRPS2, STAT4, ILF3, PTPN22, DDO, TERT, CFAP263, PLCL1, DDX6, BACE2, IL12RB2, CARMIL1, TNFAIP3, SBNO2, IL10, TENT4A, CD40, AP5B1, KLF12, MGAT5, ARID3A, FBN2, CDH23, CTNNA3, IRF5, KDM4B, CDKN1B, UBAC2, BLTP3A, SLC6A16, AHNAK2, PDCD5, NT5C2, SSBP4, TIMMDC1, TSLIG3B, NCF1, OR4A15, BANK1, ARHGAP4, LCP1, CPNE5, C3, ITGAX, CREBL2, GTF2H1, NMNAT2, ZNF804B, JAK2, STN1, SMYD3, GTF2IRD1, HIP1, ETV7, SBK1, TAOK3, SCN10A, RTKN2, ATG5, UBE2L3, SLC15A4, ETS1, SLC17A2, DARS1, LAT2, POM121C, CYCS, SKAP2, C1QTNF12, PUSL1, DGKQ, RASGRP1, FLI1, WDFY4, ELP3, IL2RA, ADAM15, LPP, FCHSD2, SFTA2, CEPT1, LBH, ACOX2, FAM193A, IL19, KDM4C, DRAM1, PPARD, CD226, CABP1, NCOA2, EVI5, SPRED2, SORCS2, FAP, CFH, IKZF2, ACAP1, FNIP1, LRRK1, CAMK1D, MTG1, OAS1, EIF4H, BLK, AHI1, DSE, RERE, ABHD8, TNIP1, ANKRD16, ELF1, CD80, PLD2, NOTCH2, ANKRD27, RAD51B, SPPL3, MYNN, ARMC3, C1QTNF6, TRAF3, RASGRP3, TNPO3, CHD9, STIM1, ICA1, TCP11, IL6R, LEF1, RABGAP1L, DPF3, C10orf67, PAPOLG, ZNF76, CLEC16A, CSK, NADSYN1, TP63, PLAT, ATXN1, STAT3, CENPU, SCAMP5, ZSCAN23, CERCAM, SEZ6L2, ZFP90, IFIH1, SLC29A3, R3HCC1, ST8SIA4, IRAK1, CLNK, USP18, UBE2B, GALC, BBIP1, SLC12A1, ETV3, ANKS1A, NTNG2, FCGR2A, BACH2, TASL, OVOL1, MUC22, IRF1, PRKCB, ATXN2, XKR6, LAMC2, DOT1L, IKZF3, TMEM39A, FCRL5, RPS20, TNIP2, ARHGAP15, TNFRSF13B, ITGAM, SYT1, KIT, GTF2I
Column: DataSheet_1.xlsx-Table_S10-Unnamed_17
Caption: disease classification (12). The part of EFO relating to autoimmune disease is shown in **Suppl. Table S1**  Click here for additional data file

Genes (158): ELMO1, CYRIB, IRF5, CCL21, CDK4, IRAK1, DPP4, ETS1, ETV7, ZNF366, ILF3, HLA-DRB1, ACOXL, CDK6, SH2B3, SMIM21, GCH1, CLYBL, IFNGR2, RBPJ, HLA-DQB1, CD83, GIN1, DDX6, GRHL2, P2RY10, POU3F1, CD40, CDK2, RCAN1, DNASE1L3, CXCL13, TYK2, BLK, TNFSF4, COG6, FCGR2A, DENND1A, PRKCB, TEC, ANKRD55, PADI2, MSI1, IL20RB, REL, MED1, GPC5, PADI4, IGFBP1, CSMD3, TRAF1, CSF2, ZFP36L1, JAZF1, TMEM235, RTKN2, ATG5, ARL15, RAVER1, CPA4, CD5, PXK, KIF5A, WDFY4, UBASH3A, EOMES, CLNK, BATF, MACIR, ZNF438, TNFRSF14, RAD51B, RUNX1, TRHDE, APOM, FCGR2B, ZPBP2, IL6R, TXNDC11, IRF4, GRM5, SLAMF6, CD200R1, SH3PXD2A, SYNGR1, IL2RB, CDH6, CTLA4, CD247, CD28, NFKBIE, IKZF3, SWAP70, CD226, TIFA, RPP14, CDK5RAP2, IRF8, ANXA3, NFKBIA, ATM, TNFAIP3, ACTN1, STAT4, CD2, TAGAP, LBH, PTPRC, FCRL3, GATA3, CASTOR1, PHACTR3, RBFOX1, PTPN22, CCR6, OS9, UBE2L3, B3GNT2, SMIM20, NECAB2, MMEL1, RASGRP1, NAB1, CEP57, PPIL4, PLCL2, ZNF774, ARID5B, PRDM16, CFAP20DC, PRKCQ, AIFM2, IQGAP1, IL12RB2, CXCR5, SPRED2, IL2RA, CCR2, HLA-C, TPD52, BACH2, ZNF679, PTPN2, AFF3, TLE3, TNIP1, GMCL2, ARHGEF3, TCF7, TNFRSF9, SLC9A9, SFTPD, SALL3, GTF2IRD1, PRKCH, PLD4, SDF2L1, C1QBP
Column: DataSheet_1.xlsx-Table_S11-Unnamed_13
Caption: disease classification (12). The part of EFO relating to autoimmune disease is shown in **Suppl. Table S1**  Click here for additional data file

Genes (54): VDAC1, ETS1, CD200R1L, CTLA4, SRC, PRR5L, ZNF438, NFKBIE, DNMT3L, TXNDC11, GTF2IRD1, IRF4, PHTF1, PSMA6, IL2RA, VANGL2, SESN3, PTPRC, PHF19, SLC17A1, CLNK, CDK12, TRAF1, CCR2, ZPBP2, IL2, UBE2L3, DUSP22, EOMES, FSTL4, CSF2, PTX4, FAM167A, RPS26, FCRL3, COL2A1, CEP170B, UTS2, B3GNT2, SPATA31F1, HLA-DRB5, CD28, JDP2, TNFAIP3, SSBP3, COG6, KCP, TNFRSF14, IFNAR1, DDX6, GP1BB, CCL21, RTKN2, IRF5
Column: DataSheet_1.xlsx-Table_S11-Unnamed_15
Caption: disease classification (12). The part of EFO relating to autoimmune disease is shown in **Suppl. Table S1**  Click here for additional data file

Genes (51): TNFRSF9, RBM17, GPR174, ZFP36L1, DDX6, FCGR2A, SLAMF6, TRAF1, IRF4, YDJC, CTIF, SENP1, NFKBIA, ERBB3, C5, AIRE, TRAF6, HLA-DQA1, CD200R1, SPATA31F1, TNPO3, PTGS2, GRHL2, BATF, FAM76B, ZC3H7A, P2RY10, TCF7, CXCR5, PLD4, LBH, ZNF774, RBPJ, EXOC2, ABHD16B, CD83, TELO2, CD40, NEUROD2, FLI1, BLK, TBX1, TMEM151B, IFNGR2, RSBN1, ICOS, CTLA4, HLA-DRB5, IRF5, GSDMB, GTF2I
Column: DataSheet_1.xlsx-Table_S11-Unnamed_16
Caption: disease classification (12). The part of EFO relating to autoimmune disease is shown in **Suppl. Table S1**  Click here for additional data file

Genes (129): TMEM179, BACH2, FCGR2B, NFKBIE, UBASH3A, ILF3, JAZF1, REL, CPA4, FLACC1, TEC, SLC9A9, OS9, SH3PXD2A, STAG1, IL12RB2, PPIL4, ACOXL, MSI1, PHF19, DAP, RAD51B, DENND1A, ATXN2, ZNF679, ALPK1, TRHDE, PRKCH, PLD4, TYK2, ARID5B, ZNF366, ARHGEF3, AIFM2, VPS37C, UBE2L3, PRKCQ, IRF5, MACIR, CLYBL, SPRED2, CXCL13, RASGRP1, GSDMB, PADI2, SYNGR1, TNFSF4, GPC5, SMC1B, ELMO1, RTKN2, ZNF689, AFF3, AIRE, IQGAP1, BLK, SFTPD, CD226, SMTNL2, ZPBP2, TMEM235, SWAP70, ARL15, CASTOR1, PRKCB, RAVER1, NAB1, FAM107A, MTF1, PRDM16, TXNDC11, IL6R, TRAF1, GCH1, GRM5, ATG5, CDC42EP3, IL2RB, SH2B3, DPP4, CUL5, FCGR2A, ICOSLG, BLTP1, CYRIB, ARAP1, IRAK1, CCR6, SDF2L1, CDK5RAP2, MECP2, TMEM151B, IL2RA, TPCN2, MAPK14, STAT4, GMCL2, NECAB2, SUOX, PTPN22, IKZF1, ANXA3, CD40, TMEM187, LEF1, TPD52, SYSRN, PLCL1, TNFAIP3, PDE2A, WDFY4, TNIP1, ANKRD55, GATA3, CD247, FCRL3, RBFOX1, RUNX1, PHACTR3, ZFP36L1, PTPN2, DNASE1L3, COG6, NFATC1, ANAPC4, RCAN1, KIF5A, BOLL, CDK6
Column: DataSheet_1.xlsx-Table_S11-Unnamed_17
Caption: disease classification (12). The part of EFO relating to autoimmune disease is shown in **Suppl. Table S1**  Click here for additional data file

Genes (376): NUDT12, TBX6, IL12B, MAF, TRAF3, TAGAP, CD226, ETS1, GATA3, SMARCA4, EVI5, NR1D1, MAMSTR, CHD7, PRR5L, KLF6, PAPOLG, B4GALT5, ZHX3, PRICKLE1, MPHOSPH9, MXI1, ZBTB7B, SH3GL2, ATXN1, ALPK2, RMI2, ZNF438, ASAP2, NCOA5, CLSTN2, KLF3, EN1, GRB2, HACE1, MMEL1, ERG, PDZRN4, NCOA2, THEMIS, ELMO1, CBLB, NAB1, DIRAS2, FAM241A, MMP10, CLDN7, C1orf52, KCP, ZNHIT3, MAZ, MAPK1, EXTL2, IL12A, IKZF3, LPCAT1, TNFAIP3, TMEM74B, VCAM1, HBS1L, SIDT1, ALDH1L1, HLA-B, DOCK10, LRRC34, SLC44A2, FAM221B, LCK, CD6, CLEC2D, BCL2L11, POPDC3, LEF1, IKZF2, EXOC2, ARHGAP26, MET, FCRL1, TGFBR3, CENPC, ETV7, STAT3, IL10RB, MRGPRE, ZFP36L1, EOMES, ZC3HAV1, HLA-DRB1, SHMT1, DDAH1, IKZF1, LBH, ZBTB38, KIF1B, TET2, DPP4, MLLT10, CD86, ETV3L, SUMF1, SLC7A6OS, RORA, SAMD12, DRAP1, PRXL2B, BHLHE40, SYK, RNASEL, RGS1, BATF, MYBPC3, HTR3A, RDX, FAM167B, L3MBTL3, PTGER4, EPPK1, BCL6, ILDR1, SCAMP2, CD40, SETD1A, CBLN2, MPO, CUEDC1, CASP8, TCF7, BCAS1, CSMD1, ENTHD1, DSC1, NADK, IL7R, SMG6, CDHR3, TOX2, VMP1, MYB, SLC9A8, TMEM47, MLANA, CXCR4, PLCL2, MYNN, ATP6V1G3, ARL11, GIMAP6, PHGDH, THADA, TRIM71, HOXA1, EPS15L1, SLC6A16, BCL2, CRTAP, PRDX5, IFITM3, CSGALNACT2, YWHAG, MERTK, RREB1, CHST12, RPS6KB1, IQCB1, ADCY3, JADE2, LPP, LIMK2, FBXO45, CIMAP1B, RGS14, MAPK3, PDE4B, TRIM2, MTHFR, CTSH, BTNL2, EGFL6, CBFA2T3, SLC9B1, ACP5, SPMIP7, BATF3, DKKL1, IL6, NLRP11, TERT, MAPK10, OS9, APOA5, QTMAN, ARHGEF3, CD2, PDE4A, KCNIP1, ZFHX3, TRIM14, MEF2C, GFI1, SLAMF1, ZIC1, NGRN, IGSF23, CSF2RB, MAP3K14, JAK1, CR1L, CD69, MANBA, ZNF433, TSBP1, ZNF652, SOCS1, RPS6KA5, CCR4, BCL10, NPEPPS, PRM1, FOXG1, IGF2R, ANKRD55, ZBTB46, VWA8, CXCR5, CAMK2G, RPL5, CCDC12, NDFIP1, FAM167A, FCRL3, C1GALT1, MGAT5, GALC, PDE3B, CNR2, PXT1, PITPNM2, FPR2, TNIP3, ESPN, MINK1, LZTFL1, CYP24A1, IQGAP1, HORMAD1, IRF8, SVIL, BACH2, MPV17L2, NUBPL, PTPN11, ZC2HC1A, ARHGEF10, HLA-DRA, SLC30A7, RUNX3, IL2RA, DLL4, RCL1, SCAF11, RASGRP1, LTBR, CLEC16A, PREP, GARIN3, FUT8, CDH3, UNK, BICD1, DNMT3A, ZNF217, IFI30, CPAMD8, CHRND, RHOH, RASGEF1A, DDX6, SLC7A10, TIMMDC1, TLL1, SGSM2, SLC25A36, TNFRSF1A, POU2AF1, CD58, NFKBIZ, LIPG, RCOR1, AFF1, VAV2, INAVA, CD48, UBXN6, ZMIZ1, MCTP1, TNFAIP8, NCKAP5, HHEX, NCOR2, RGS21, NLRC5, SH2B3, TSFM, FOXP1, RGCC, TXK, CD28, AKAP13, ITPR1, PVR, RRAS2, SH3BP2, CD200R1, SPRED2, ATF1, KIF27, CENPO, LY86, VTI1A, CCL22, IL22RA2, GPC5, FOXO3, AHI1, RAD51B, MYC, VANGL2, FRMD6, ZNF365, SYDE2, PUS10, JAZF1, IL20RA, TYK2, SLAMF7, UCK2, MALT1, LCN6, INTS8, TMEM244, IFNGR2, ABI3BP, OLIG3, TEF, COG6, NCF4, DIPK1A, MYO5B, SP140, TTC28, PHLDB1, TREH, PLEK, WWOX, PLXNC1, PLEKHG5, SOX8, TNIP2, MCL1, PTEN, TNFRSF14, AGBL2, CARD11, SFMBT1, TNFSF14, SLC2A4RG, JARID2, MARCHF1, STAT4, FUCA2, BCL9L, ASF1A, UBE2E3, PHKG1, GPR65, SAE1
Column: DataSheet_1.xlsx-Table_S12-Unnamed_13
Caption: disease classification (12). The part of EFO relating to autoimmune disease is shown in **Suppl. Table S1**  Click here for additional data file

Genes (93): DLL4, MRGPRE, CAMK2G, APOA5, NDFIP1, MPO, TNFRSF14, IL12B, UBXN6, PDE4A, EOMES, ETS1, CBFA2T3, PKIA, C1orf52, GRB7, NUBPL, CYP24A1, VCAM1, TMEM244, KCP, CTSH, ETV3L, KPNB1, IKZF2, FCRL3, SYDE2, CIMAP1B, SLAMF1, IFI30, CNRIP1, SCAF11, BCAS1, HORMAD1, CARD11, RRAS2, RGCC, SESN3, IL10RB, PLEK, SLC7A10, DRAP1, HBS1L, LRRC34, LTBR, ITPR1, KLF3, RCBTB1, IL2RA, LMAN2, TNIP2, SPMIP7, NFKB1, DSC1, FUT2, HSPB1, MAP3K14, CD28, JDP2, VANGL2, RASGEF1A, N4BP2, BCL10, WWOX, EPPK1, C20orf202, CCR4, TRIM71, SOX8, GIMAP6, CLEC16A, CD6, BATF3, TNFAIP3, IL6, FUT8, SPRED2, ZNF438, CDHR3, MAF, RHOH, ATF1, SLC6A16, CD48, LIPG, IL20RA, RCOR1, ARHGAP26, ENTHD1, PRDX5, CXCR4, MAPK3, BATF
Column: DataSheet_1.xlsx-Table_S12-Unnamed_15
Caption: disease classification (12). The part of EFO relating to autoimmune disease is shown in **Suppl. Table S1**  Click here for additional data file

Genes (98): TBKBP1, PLEC, CYP24A1, C1orf52, EXOC6, TCF7, TRAF3, CSF2RB, LRRIQ4, GCG, ARL11, ZPLD1, FLVCR2, ZC2HC1A, IKZF1, NRROS, ZFP36L2, CCL22, CD40, NSL1, DDAH1, ACSF3, ASAP2, USP31, DMRTA1, SYK, RAD21L1, KEAP1, BATF, MYB, ARHGAP27, CD86, PLEK, IL22RA2, JAK2, MAMSTR, RASGRF1, CTSS, SYPL1, CEBPA, EXTL2, NCKAP5L, EOMES, RGS14, IRF5, MANBA, NPEPPS, FLI1, BUD13, MARCKS, RREB1, CD37, COPB1, UBASH3B, HLA-DQA1, GLB1, CD5, TSGA10IP, CCR4, NR3C1, TTC33, CD58, TENT4A, RFT1, CXCR5, TRAM1, RGS1, FNDC1, RBM17, GRAP2, YWHAG, CORO1A, FAM47B, VWA8, ZNF438, GIMAP2, IFNAR1, PPA2, APOA4, PFDN4, ETV3, TSPOAP1, MPV17L2, ZFP36L1, CCDC88B, CTSH, SLC9A8, RHOH, IKZF3, SLC2A4, FAM76B, TM9SF2, SLAMF7, PLAU, HDGFL2, LPIN3, SLAMF6, SH3BP2
Column: DataSheet_1.xlsx-Table_S12-Unnamed_16
Caption: disease classification (12). The part of EFO relating to autoimmune disease is shown in **Suppl. Table S1**  Click here for additional data file

Genes (209): FAM241A, FCRL1, SGSM2, ALPK2, NLRP11, ZBTB38, MPV17L2, ASAP1, ERG, FCRL3, MALT1, CSF2RB, TNFSF14, GRB2, IKZF3, KIF1B, TOP3A, RGCC, PLXNC1, CD58, NCOA5, SH3BP2, CD86, CR1L, TTC34, C1GALT1, MXI1, SAE1, RNASEL, GNG2, EPS15L1, PRR5L, BCL2, NCOA2, BACH2, MARCHF1, ZNF627, SPEF2, TNFAIP8, MYBPC3, IQGAP1, IFNGR2, CLEC16A, TLL1, SLC30A7, FPR1, MGAT5, CSGALNACT2, TRIM14, CLSTN2, CXCR5, JADE2, IFI30, DKKL1, NDFIP1, GATA3, BICD1, SIDT1, IQCB1, PRICKLE1, PDZRN4, WWOX, ZBTB46, MTHFR, RUNX3, PHGDH, TGFBR3, CSMD1, TEF, TRAF3, LZTFL1, ADCY3, TET2, GFI1, EXOC2, HTR3A, ALDH1L1, NCKAP5, PTPN11, NCOR2, QTMAN, LCN6, RPS6KA5, PITPNM2, COG6, TYK2, STAT3, RORA, TBX6, MERTK, UCK2, GPC5, ZFP36L1, AKAP13, RMI2, AGBL2, ADAMTSL1, CENPO, SCAMP2, TNIP3, RREB1, RASGRP1, DIPK1A, MET, LEKR1, PUS10, UNK, TIMMDC1, EGFL6, ELMO1, MANBA, SLC15A2, TXK, SVIL, NAB1, NR1D1, RPS6KB1, CPAMD8, GALC, CBLB, CHST12, ANKRD55, CASP8, PXT1, DDAH1, KCNIP1, BRINP1, PLEKHG5, IGF2R, SLC2A4RG, MCTP1, IL2RA, SP140, CDC37, SAMD12, MPHOSPH9, YWHAG, DOCK10, RASGEF1A, MAPK1, SUMF1, FOXO3, POU2AF1, MINK1, SKAP2, TTC28, BATF, AHI1, HACE1, STAT4, IFITM3, CUEDC1, TRIM2, ESPN, FOXP1, RGS1, PHLDB1, NLRC5, LPP, LBH, PDE4B, LEF1, ETV7, MAZ, RGS14, TERT, VMP1, CD6, ETS1, MYNN, AFF1, CYP24A1, SLC9A8, VAV2, CD226, ZC3HAV1, VTI1A, LIMK2, SLAMF7, EVI5, TOX2, IL7R, SETD1A, ZFHX3, OS9, ZHX3, ETV6, ATXN1, MYO5B, CDH3, TSFM, CRTAP, JAK1, SLC9B1, ZMIZ1, FAM167A, DNMT3A, L3MBTL3, TNFRSF1A, PHKG1, INAVA, CD69, SLC44A2, JAZF1, VANGL2, MAPK10, CD40, PHACTR2, SMARCA4
Column: DataSheet_1.xlsx-Table_S12-Unnamed_17
Caption: disease classification (12). The part of EFO relating to autoimmune disease is shown in **Suppl. Table S1**  Click here for additional data file

Genes (56): KLF6, PLA2G5, IL1R2, SPMIP7, HLA-DQA1, FOXP2, FCHSD2, PHTF1, GNPDA1, CTIF, PPM1G, PRDX5, HIF3A, LRRC58, POFUT1, SPRED2, SLC7A10, ADAM30, SEC11C, SYVN1, RNASET2, GIPC2, SLC2A13, PIK3R1, TMEM174, CCL2, RBX1, RBMS3, IL12B, NUDT12, AKAP11, RPS6KA4, PTCD2, FUT2, ADAD1, KANK4, SLC43A3, IL27, TRIB1, EMSY, TNFSF15, DUSP22, IL3, PDGFB, TCERG1L, GRB7, ITLN1, GOT1, RASGRP1, PSMB10, SLC22A5, LDHD, ZFP36L1, HORMAD2, ZPBP2, SMIM3
Column: DataSheet_1.xlsx-Table_S13-Unnamed_15
Caption: disease classification (12). The part of EFO relating to autoimmune disease is shown in **Suppl. Table S1**  Click here for additional data file

Genes (55): ITLN2, CCL20, KIF21B, RBPJ, NRBP1, IL1R1, PPP5C, CCNY, IL12RB2, PLA2G2D, P2RY2, GSDMB, NOTCH2, TMEM106B, COL5A1, HLA-DQA1, IPMK, PRDM1, KIF3B, TTC33, MAMSTR, RPL3, ZFP36L1, CCL7, FOS, LCAT, TSHZ2, IL2, KPNA7, IL10, JAK2, TNFSF15, GRP, NDFIP1, IRGM, RSBN1, SMAD7, PTPN2, PTPRC, IKZF3, FSTL1, USP1, CSF2, IKZF1, IRF4, CCDC88B, NRXN3, CPEB4, ADO, CUL2, CD40, NKX2-3, ITGA4, CEBPA, NUPR1
Column: DataSheet_1.xlsx-Table_S13-Unnamed_16
Caption: disease classification (12). The part of EFO relating to autoimmune disease is shown in **Suppl. Table S1**  Click here for additional data file

Genes (136): RORC, SULF1, CDC37, PHACTR2, MAGI3, INTS11, IMPG2, JAZF1, HORMAD2, PARK7, SP140, HGFAC, BSN, SERPINB6, LRRK2, CACNA2D1, FERMT1, ANK2, CD244, CIMIP7, SBNO2, CD6, GPR35, LTBR, EPHB4, ADAM30, PLAU, CHD5, GAL3ST2, CDH13, UBE2L3, LACC1, STAT4, RAP1A, RMI2, BLTP1, TYK2, GPR65, ADCY3, DNMT3A, CDC42SE2, EEF1AKMT2, ATXN2, C16orf96, CARD9, GLYAT, IL27, CAVIN1, NFATC1, PUS10, LITAF, IL23R, ANKRD55, ZBTB38, FAM171B, STAT3, RGS14, JAK2, CPEB4, THADA, SBSPON, GCKR, MUC19, SKAP2, NELL1, BACH2, LPP, SLAIN2, CEP43, PTPN22, ITLN1, PTPN2, CLN3, CCND3, RASGRP1, FUT2, SNX20, KSR1, CELSR3, ZMIZ1, HUNK, NDFIP1, IFNGR2, INKA2, CUL1, PLCL1, TRPM3, MLN, CREM, NOD2, GALNTL6, OSMR, CDKAL1, DENND1B, BTBD8, TMEM258, TUBD1, DTNB, SLC22A23, RIT1, ELF1, C17orf67, IL2RA, SMAD3, FIBP, VSTM2B, UBE3D, TNFSF15, FCGR2A, FCHSD2, SLAMF8, IL18RAP, IRGM, IRF6, FOXP1, PLA2R1, TSPAN14, BANK1, ZNF831, RUNX3, ZGPAT, NOTCH1, RSPO3, PER3, DOCK7, DAP, ERAP2, MST1, RFT1, PLA2G4A, INAVA, ACO2, PTK2B, RNF220, MAP3K8, SPMIP7
Column: DataSheet_1.xlsx-Table_S13-Unnamed_17
Caption: disease classification (12). The part of EFO relating to autoimmune disease is shown in **Suppl. Table S1**  Click here for additional data file

Genes (42): KCP, INSL4, ABI1, INSL6, CCRL2, CTH, PDGFB, IFFO2, LRRC3C, CXCR2, NUP210, RNF186, SLC2A13, BPIFB4, CTIF, IL12B, CARD9, PLCL1, RPS6KA4, EMSY, ST7, FAP, COMMD7, GRB7, GPR35, GOT1, PTCD2, TMCO4, TNFSF15, ZPBP2, CALM3, DSE, PPBP, SLC7A10, HHEX, NXPE1, MYT1L, IL1R2, HLA-DQA1, ITLN1, TNFRSF14, VEGFA
Column: DataSheet_1.xlsx-Table_S14-Unnamed_15
Caption: disease classification (12). The part of EFO relating to autoimmune disease is shown in **Suppl. Table S1**  Click here for additional data file

Genes (96): DENND1B, ZNF831, CDH3, CELSR3, PARK7, NR5A2, CPXM2, SLIT1, LITAF, CCNY, HORMAD2, ZFP90, SMAD3, GLYAT, CD226, GPR65, PUS10, DPH5, EEF1AKMT2, ERAP2, CACNA2D1, SEMA6D, FCGR2A, CYTH1, NDFIP1, DUSP29, GRAMD1B, TNFSF15, RGS14, PLCL1, TET2, IL19, PTPN2, ADAD1, PRDM16, CD28, IL10, IL23R, SFMBT1, MST1, PRKCB, STAT4, SLC39A11, MAP3K8, EPHB4, ETS1, LSP1, STAT3, CAMK2A, GPR35, RTF1, GNA12, HDAC7, BSN, IL27, RORC, SATB2, GRID2IP, LAMB1, NXPE1, SPMIP7, CIT, OSMR, NOTCH1, IL17REL, DAPK2, INAVA, CARD9, BZW2, NFKBIZ, INTS11, MAML2, ERGIC1, UBE2L3, ADCY3, DAP, PTGIR, CHP1, IL7R, OTUD3, BLTP1, ADCY7, NFKB1, CIITA, TYK2, GSDMB, TNRC18, COG2, CD6, CDKAL1, APEH, TOM1, ZGPAT, HDAC9, CCL20, PLCG2
Column: DataSheet_1.xlsx-Table_S14-Unnamed_17
Caption: disease classification (12). The part of EFO relating to autoimmune disease is shown in **Suppl. Table S1**  Click here for additional data file

Genes (57): ZFP36L1, RASGRP1, LRRC58, SPMIP7, GOT1, CALM3, ERRFI1, PTCD2, PLCL1, NUDT12, RNASET2, RPS6KA4, MAD1L1, SLC2A13, ABLIM3, ARPC2, PPBP, HIF3A, PDGFB, EMSY, RPL3, IL23R, ITLN1, COMMD7, FIBP, IL12B, SPRED2, IL27, ADAD1, SLC17A1, SLC7A10, DUSP22, CCL2, KCP, SIAH3, MTAP, RNF186, GRB7, GPR35, CAMK2G, TMEM174, TNFSF15, IL18RAP, INAVA, CTH, IFFO2, TNFRSF14, CCRL2, POP7, CTIF, IKZF3, HLA-DQA1, ST7, POFUT1, TWF1, TRIB1, FAP
Column: DataSheet_1.xlsx-Table_S15-Unnamed_15
Caption: disease classification (12). The part of EFO relating to autoimmune disease is shown in **Suppl. Table S1**  Click here for additional data file

Genes (56): CUL2, ITLN2, IKZF1, JAK2, ITGA4, IRF4, PTPRC, IKZF3, OTUD3, CCL7, RPL3, AQP12B, ZBTB40, CXCL5, UBR4, FCGR2A, AFAP1L1, IRF5, TTC33, HLA-DQA1, ZPBP2, TMEM117, CCL2, ZC3H13, CCL20, SLC9A4, IFIH1, IL10, FOS, IL12RB2, PPP5C, HHEX, NUPR1, CCDC85B, EPO, IPMK, DNMT3B, DLD, CSF2RB, RAD51AP2, EXOC6, PLAU, RBPJ, FSTL1, KIF3B, SMAD7, CEBPA, SYNGR1, PTGIR, IL2, KPNA7, PTPN2, CD40, GPBAR1, PRDM1, NXPE1
Column: DataSheet_1.xlsx-Table_S15-Unnamed_16
Caption: disease classification (12). The part of EFO relating to autoimmune disease is shown in **Suppl. Table S1**  Click here for additional data file

Genes (144): NXPE1, SMAD3, LSP1, TOM1, DAP3, HGFAC, STAT3, DUSP29, INTS11, SPDEF, NDFIP1, HDAC7, PRKCB, KSR1, MST1, BANK1, GPR35, NOTCH1, ADCY7, CCND3, CDYL2, CDC42SE2, IRF5, LITAF, LTBR, IL27, PTK2B, NOD2, ETS1, GRID2IP, BTBD8, ZNF831, RIT1, TC2N, ANKRD55, MAP3K8, IL18R1, IL2RA, PLA2G4A, SLAIN2, PARK7, RELA, GLYAT, LSAMP, RORC, TM9SF4, GPR65, LPXN, NFATC1, IL18RAP, F5, CPEB4, SKAP2, STAT4, CUL1, DENND1B, MUC19, ATXN2L, MAML2, ATXN2, CELSR3, OSMR, GALC, C17orf67, DPH5, ADAM30, KAT2A, CD226, RMI2, UBE2L3, CDKAL1, EPHB4, PCSK5, LRRK2, TYK2, ITLN1, ZGPAT, IL23R, SLC22A23, THADA, FOSL2, DAP, GCKR, JAK2, SNX20, IFIH1, TET2, PTPN2, CD6, TUBD1, PRDM1, CCL20, LPP, SH2B1, FUT2, FERMT1, ERAP2, FADS2, CARD9, EEF1AKMT2, IRF6, PUS10, ZMIZ1, CREM, SEMA6D, UBAC2, SLC39A11, HORMAD2, IPMK, FAM171B, FOXP1, BACH2, SOX5, INAVA, VSX2, NR5A2, BLTP1, ACO2, FCGR2A, DNMT3B, SP140, IFNGR2, GNA12, BSN, ADCY3, IL10, SPMIP7, CIT, CAMK2A, PLCG2, TNFSF15, BZW2, LACC1, IMPG2, RGS14, CD28, RFX6, CDC37, TSPAN14, PLA2R1, ERGIC1, SUFU, PHACTR2, SBNO2
Column: DataSheet_1.xlsx-Table_S15-Unnamed_17
Caption: disease classification (12). The part of EFO relating to autoimmune disease is shown in **Suppl. Table S1**  Click here for additional data file

Genes (49): HLA-A, CASP7, GZMB, HUNK, PTPN1, PPARGC1B, UBE2E2, IKZF4, SH2B3, FOXP1, BACH2, RERE, KCNK12, TNFRSF11A, SMOC2, PARP12, C1QTNF6, PPP4R3B, IRF4, UBASH3A, PTPRC, TOB2, CLNK, ZMIZ1, LPP, PTPN22, CTLA4, NEK6, CD80, ARID5B, IL2RA, TYR, FLI1, ATP8B1, CBFA2T3, TNFSF11, FADS2, IL1RAPL1, AFMID, SERPINB9, TICAM1, CD44, MC1R, IFIH1, PPP3CA, FASLG, CPVL, STAT4, SLA
Column: DataSheet_1.xlsx-Table_S16-Unnamed_13
Caption: disease classification (12). The part of EFO relating to autoimmune disease is shown in **Suppl. Table S1**  Click here for additional data file

Genes (46): FOXP1, SYNGR2, CBFA2T3, PARP12, IL2RA, PTPN22, RPGRIP1L, C1QTNF6, RERE, FARP2, BACH2, ARID5B, UBE2E2, SLC1A2, ATXN2, DEF8, IRF4, IL1RAPL1, GZMB, STAT4, CPVL, SLC29A3, SMOC2, LPP, CASP7, NEK6, TICAM1, PLCB3, RAB5C, TNFRSF11A, FLI1, TYR, ZMIZ1, TG, SPMIP7, TEF, ATP8B1, PPARGC1B, RNASET2, IKZF4, UBASH3A, HUNK, MSH2, PPP3CA, RALY, FANCA
Column: DataSheet_1.xlsx-Table_S16-Unnamed_14; DataSheet_1.xlsx-Table_S16-Unnamed_17
Caption: disease classification (12). The part of EFO relating to autoimmune disease is shown in **Suppl. Table S1**  Click here for additional data file

Genes (14): RHOH, FASLG, FAP, ZC3H7B, SERPINB9, FBXO45, TICAM1, CLNK, CD80, SESN3, CTLA4, DDX6, SUOX, GAGE1
Column: DataSheet_1.xlsx-Table_S16-Unnamed_15
Caption: disease classification (12). The part of EFO relating to autoimmune disease is shown in **Suppl. Table S1**  Click here for additional data file

Genes (11): ICOS, PTPN1, TNFSF11, TEF, IKZF4, SERPINB6, IFIH1, PLIN3, ADPRH, FAM76B, HLA-DQA1
Column: DataSheet_1.xlsx-Table_S16-Unnamed_16
Caption: disease classification (12). The part of EFO relating to autoimmune disease is shown in **Suppl. Table S1**  Click here for additional data file

Genes (27): DGKQ, RELN, PRDM1, PDE8B, BLK, CXCR5, VCAM1, SATB1, NFAT5, NACC2, PTTG1, RASGRP3, TNIP1, ATXN2, IL12A, HLA-DPB1, HLA-DQA1, GTF2I, IRAK1BP1, TNFAIP3, HLA-DQB1, CPEB4, HLA-DRA, PHIP, SHISA9, ITSN2, STAT4
Column: DataSheet_1.xlsx-Table_S17-Unnamed_13
Caption: disease classification (12). The part of EFO relating to autoimmune disease is shown in **Suppl. Table S1**  Click here for additional data file

Genes (8): IRAK1BP1, SH2D2A, NCOA1, CXCR5, HLA-DQA1, IRF5, FAM194C, CPEB4
Column: DataSheet_1.xlsx-Table_S17-Unnamed_16
Caption: disease classification (12). The part of EFO relating to autoimmune disease is shown in **Suppl. Table S1**  Click here for additional data file

Genes (18): RELN, KLRG1, ATG5, NFAT5, GTF2I, PHIP, TNPO3, BLK, SHISA9, DGKQ, ATXN2, STAT4, PDE8B, TNFAIP3, IRF5, RASGRP3, TNIP1, NACC2
Column: DataSheet_1.xlsx-Table_S17-Unnamed_17
Caption: disease classification (12). The part of EFO relating to autoimmune disease is shown in **Suppl. Table S1**  Click here for additional data file

Genes (25): GPR174, MUC22, PTPN22, SLAMF6, ACAD10, IL2RA, FCRL3, ALDH2, FBXL19, C1QTNF6, BACH2, PRICKLE1, BLTP3A, UBASH3A, TG, MAGT1, STAT4, ITPR3, LPP, TSHR, JAZF1, ARID5B, CTLA4, CEP43, SETD1A
Column: DataSheet_1.xlsx-Table_S18-Unnamed_17
Caption: disease classification (12). The part of EFO relating to autoimmune disease is shown in **Suppl. Table S1**  Click here for additional data file

Genes (22): IL12A, FUT2, IRF5, HLA-B, ADO, UBAC2, NSMCE2, IFNGR1, KLRC4, IL10, PARK7, LACC1, CPLX1, IRF8, TFCP2L1, IL23R, STAT4, PSORS1C1, ERAP1, CCR3, THADA, CCDC71
Column: DataSheet_1.xlsx-Table_S19-Unnamed_13
Caption: disease classification (12). The part of EFO relating to autoimmune disease is shown in **Suppl. Table S1**  Click here for additional data file

Genes (10): TFCP2L1, IRF5, NSMCE2, THADA, CCR3, ARRB2, PARK7, STAT4, FUT2, ERAP1
Column: DataSheet_1.xlsx-Table_S19-Unnamed_17
Caption: disease classification (12). The part of EFO relating to autoimmune disease is shown in **Suppl. Table S1**  Click here for additional data file

Paper: PMC9388859 (part 2 of 2)
